Gene lists read by software from the paper's tables and supplementary files (Rummagene). Names were converted to human gene symbols, whatever the organism studied; row order is not kept.

Genes (5): SH3GL2, ADCY7, CARS2, PTPN5, GRIK2
Column: fnut-12-1539145.nxml-Table_3-Unnamed_9

Paper: PMC12364821
